Paper: PMC5558714
Gene lists read by software from the paper's tables and supplementary files (Rummagene). Names were converted to human gene symbols, whatever the organism studied; row order is not kept.

Column: 12862_2017_1036_MOESM13_ESM.xlsx-sheet1-Unnamed_5
Caption: lincRNAs genes in the top 5% of F ST (Fig. 4a and Additional file **13**)  LincRNAs located in the top 5% of F ST, Pi and H p statistics. (XLSX 46 kb)
Genes (151): GABRA4 GPR78 PREP MCEE HRH3 ARL8B FBRSL1 EIF2AK4 NENF DSTN KLHL1 LOXL2 HDAC2 OTC RAB28 KLF12 FAM110C BHLHE40 KCNK2 MZT1 PSMD7 CRIM1 KDSR TRIB2 TMEM156 PROX1 SGCZ STYK1 CNST OMA1 RASSF2 HYCC1 SLITRK1 BCAS1 SPAG17 NOX3 PTGR2 TMEM200A ZNF322 PLOD2 CPB1 CYP7B1 PRNP KCNQ2 DLX1 RNF144B OLFM4 RAB11FIP2 SRPK2 PCDH17 PCDH9 IL17REL SYNDIG1 HPCA GJB3 ENPP6 PPM1E GRM7 MLF2 DUSP10 PPP2R2A SLIT2 SLC3A1 ONECUT3 GDAP1 SUMF1 POPDC1 SIM1 WNT7B LAMP3 NUMB SIPA1L1 PIANP PACRGL RFT1 SLC30A10 BRINP3 TPBG PFKP ADGRA3 ECT2 LSS ABITRAM EDEM1 VIP COBL RGS17 RYBP HEYL EIF2S1 EEA1 FOXG1 HMGN3 SHISAL1 TMEM67 TACC1 NDUFA8 PDZD8 KAT6B LPGAT1 AGAP3 CACNA2D3 HPD IRAK1BP1 CABCOCO1 EPHB6 ACSS1 VSTM2A ZNF217 EMX2 FNDC5 FNDC1 TBX15 DNAJB9 FBXO5 NAF1 S100A12 CDS2 PKDREJ KIAA0319 MAP6 ADCY8 HSP90B1 ZNF384 VIL1 CDH6 PKDCC TFPI2 PAK5 GCLC LAPTM4A DNAAF9 GALNTL6 TOP3B CYRIB COPS7A RPL6 ITGA4 ATXN2 AGA NCAM2 ELOVL5 TLR5 PCDH7 NEFM CHD7 YDJC ADK IGFBP3 PLPP3 HMX1

Column: 12862_2017_1036_MOESM13_ESM.xlsx-Sheet2-Unnamed_5
Caption: lincRNAs genes in the top 5% of F ST (Fig. 4a and Additional file **13**)  LincRNAs located in the top 5% of F ST, Pi and H p statistics. (XLSX 46 kb)
Genes (114): COBL ATOH7 ENPP6 EEA1 OPRM1 LOXL2 GTPBP6 ITGA4 CTNNA3 FIP1L1 PSMA1 CDH9 PDE3B LY75 ITGB6 MCEE HEYL PCDH7 DPH6 RYR2 PREP TBX20 PAK5 VIP TMEM179 FNDC5 CERS6 SH3BP5 STYK1 CPB1 CDH6 GDAP1 GABRA4 TFPI2 CACNA2D3 KCNT2 SNX9 GRK7 SHISAL1 PCDH9 EIF2S1 RAB28 ZNF804B MTCL1 HPCA PEX2 TDRD15 NRXN1 CCNC ADK RGS17 KAT6B MYOZ1 MEIS2 KCNK2 SLC7A11 OMA1 FOXG1 MAP6 TMPRSS15 SEMA3E PFKP PUDP HDAC2 TMEM156 GK5 TLR5 CNST PLCB4 STRAP PKIA LYPLAL1 HMX1 FBXO8 METTL6 HPGD NEFM ADCY8 TLL1 CD83 PCDH18 LSS RAB2A ATF3 PLCL1 CRIM1 STXBP6 PDE5A NENF GPR78 MAN1A1 TMSB4X TPBG PTGR2 SLITRK1 PCDH10 POPDC1 SRPK2 DOCK2 SULT6B1 PLOD2 TRIM37 SLC12A8 OLFM4 NOX3 FNDC1 ADGRA3 FBXO5 PPM1E CDK14 SFPQ VSTM2A EPHB6 STAU2

Column: 12862_2017_1036_MOESM13_ESM.xlsx-Sheet3-Unnamed_5
Caption: lincRNAs genes in the top 5% of F ST (Fig. 4a and Additional file **13**)  LincRNAs located in the top 5% of F ST, Pi and H p statistics. (XLSX 46 kb)
Genes (99): ALDH18A1 ANO3 MSN SEMA3E VSTM2A MED13L DPH6 PCDH17 PCDH10 NEFM CLTCL1 ITGB2 VRK1 ERLIN2 ZBTB43 PPP2R2A ARID1A PDXDC1 PRNP NUP85 TRH LSS IRX1 SMARCD3 GLS POC1A STAT4 LHX8 RNPC3 RBM19 EFNB2 EGFR CEBPB KCNA5 MAP3K7 PLOD2 OSGIN1 NLGN4X YDJC CBLN2 ZMAT4 BAZ2B ZBTB34 LRFN5 ANO5 FEM1A SLITRK6 CDS2 NELL1 PUDP LRRC4C SLC40A1 OLFM3 XAF1 MEIS2 SPRY2 TBX3 FUT8 OTOP3 NOVA1 COL6A1 VSIG4 ANXA10 SLC25A1 SFRP2 B3GNT9 DUS2 GP1BB WSCD1 KIF18A TACC1 IDS RPS6KA1 NTF3 EPB41L1 SLITRK2 ERRFI1 RALGPS1 HEYL CLDND1 AGA TEAD4 PCDH9 LAS1L OLFM4 AMY2A SLC16A5 NTNG1 RASSF2 KCNA1 DPP9 FEZ1 LHFPL5 CDH9 GBE1 RYR2 PRELP DGKB PCDH18

Column: 12862_2017_1036_MOESM18_ESM.xlsx-Sheet1-Unnamed_9
Caption: 17. The information of proximal protein-coding genes of lincRNAs is deposited in Additional file **18**  The information of proximal protein-coding genes to lincRNAs. (XLSX 436 kb)
Genes (2436): F3 ZNF322 MBD5 SHOC2 CDK5RAP2 SBNO2 FNDC5 ZC3H14 ADGRV1 TRIM14 CPQ ADRA1B RGS17 ACTR5 ZNF185 BBS4 STAU2 CFAP418 LCA5 TBC1D4 MTCL1 DLL1 CPS1 SULF2 ZBTB46 KLF12 FBXO22 RWDD3 SCRG1 ENC1 APCDD1 WDR5 RFX3 TMTC1 TAF1D RPS6KA1 PDE3B MCM2 MSN MTR CELF4 COMTD1 SLC37A2 LMO2 CDKN2A MLXIP PLPP4 KLF11 HERC1 USP46 TNC SETD4 SLC6A14 PLA2G12B PRDM14 CACNG3 NUP210 H3-3B DEPDC7 HTR4 TBC1D9B ATP6V0E1 PXYLP1 ZFHX3 ELOVL5 KDSR GSAP AP3B1 COMMD7 TMEM135 PGP SNRK CTXN3 NME2 LRFN2 CRACR2B HNMT EFNA5 MEMO1 SIPA1L1 TLR5 ACSS1 RNF212 MAFG UBAP1 CTNNA1 NAV3 MYT1L GRIFIN AEN HERPUD2 LOXL2 FAM3D PLXDC2 ACP3 NEIL3 NKX2-1 ARHGAP24 SULT1E1 LBH B3GNT2 ERAL1 HIVEP2 LDB3 RAB2A DCAF12 KDF1 AK2 UBE3D RAD21L1 TMEM132D SACK1F MRPL39 NCAPG2 MEIS1 SLC2A10 MYCN RFC3 EPHA8 KLF3 PHB1 GLIS3 FLRT2 TOB1 CDCA4 ZNF804B TOLLIP SNX16 USP49 SGCE WAPL KCNH7 LSM6 PLCG2 SGCZ BLOC1S4 MRPL14 FBXL17 MAP1B PKNOX2 SLC24A2 ENO2 CDH12 SLC22A23 S100A12 EFEMP1 UBE2B MFAP3L SIX4 DICER1 ATP23 ARHGEF4 DNAI1 LRP4 FHIP1A PFKFB3 GALNT1 WDR82 DISP2 FAM53B PARP11 DDHD1 SCN8A PTAFR BCAT1 RNFT1 QKI USP47 SLC19A1 STIM2 SMAD1 ARHGAP18 SMNDC1 RANBP3L CDKN1B CPEB4 ADD2 KMT2E HDC AQP1 TXN LACTBL1 RNASEH2B GCNT3 RBBP8 LYSMD4 TSPAN18 FIRRM SELENOS ASPNAT RAPGEF3 HABP2 SUMF1 FAM43A SFMBT1 KIF2A PSAP C10orf71 GRIN2A SLC39A11 CTBP2 RASGRP1 TMTC2 BTF3L4 MAP3K8 C9orf72 GBE1 RNF150 LAMA4 ALLC RAE1 MVB12B SLC9A6 MPHOSPH6 SOCS5 MAP3K7 CRTC1 CXXC5 PAQR5 IFNGR1 ST3GAL4 GATA5 CIMIP1 RASSF8 COL19A1 ATP6V0C PTPRF ITGB6 ASXL1 IGBP1 SLC25A42 TMEM167A NDST3 ADGRL2 HNRNPAB TEAD4 PSAT1 TMPRSS15 ZRSR2 MAP3K4 OTOA PROX1 TEDC1 CBX4 RAB3C GPR12 SNX10 PHF21A SULT4A1 CLDN18 SEC16A DPY19L4 MAP2K3 RBM19 ZC3H11D SMS COL6A1 IMPG2 SMAD9 MAN1A1 TMEM268 ACTL6A RNF113A ADAT2 EMP1 BCL6 GABRG1 COX10 FAM204A AGAP3 OSBPL8 MAFA RPS29 HTR1F HNF1A MOV10L1 MTX2 CERK FUNDC1 KIAA0319 TXK AFG3L2 CEBPB CDH6 GPM6A SDK2 FMO3 TFPI PPP1CB MARF1 SLC16A5 DGCR2 PKP1 MAN2B2 GMNC SNX9 LDLRAD3 ADAMTS18 SLC7A11 IL12RB2 METTL13 THADA SLITRK2 BPNT2 GPR85 RAP2A OSBP2 MRC2 MRPS22 DRC8 FAM107B ARHGAP6 DISP3 MKI67 SLCO3A1 SPIRE1 STN1 CBLN1 ISX CNKSR2 MBIP CIB2 ACYP2 MTCL2 RGS9 NPSR1 MRPL15 TMTC4 ACVR2A KLHL13 PTGR2 NRXN3 NUMB GNAS ST8SIA2 KAZN SLC14A1 CFAP58 ZNF367 MAPK6 EHMT1 GRB14 SLC38A4 RNF122 SLC67A1 ADAMTS17 EFCAB11 RYR2 THBS1 BACH1 FAM20C HOXD3 MTAP PLXNB2 TXN2 NOAZFP LRATD1 TRIO KCNRG FAR2 INTS10 SACS SFPQ TMEM171 PLCL1 NLGN4X CFAP20DC KCNH1 BRD1 GRIK3 PLXNA2 IFRD1 GALK2 LGALS3 AGBL1 DBR1 KCNA1 ZNF503 CMTR2 TUBB2B CCK AKR1C1 TACC1 ALDH3A2 DOCK9 DNAJC24 UGGT2 RNF20 TMSB10 CFAP47 APPBP2 PTP4A3 PDE8A SLC30A10 GMDS PTGFR KLHL28 MOCS2 GRIA4 DIRAS2 NPBWR1 DBNDD1 MINDY2 GRIN2B CHST12 HTR2C STK3 RBM24 NANOS1 UTRN EDN2 TRMT61A KY FADS1 RFX6 SELENOP CD44 FBXW11 HTR1B TTYH3 FLNB CNDP2 OBI1 TMEM67 SIPA1L2 SLC25A26 KIF2B ATOSA RORB RYBP AGK DOCK2 HNF4G GABRG3 GPR174 PPP1R3A CADM1 TMEM163 FBH1 USP24 CSRNP3 GNB1L MRAS ZFYVE16 FIP1L1 ZEB2 GCNT1 POGLUT3 CAMLG HHEX ONECUT2 MEF2C EPB41L5 YIPF5 GFOD2 PDZD8 CHRM3 PLXNA1 HSBP1 CHM CNTN1 VPS26C XKR9 GAS1 POP4 ZNF469 YTHDF3 HELB DDX18 DLX4 EMC7 DLGAP4 C3orf38 HEBP1 MDFIC TIMM44 RIMS3 CHID1 AGA MEF2D ERN1 DLX6 SLC38A1 NRG4 GRAP2 RNF146 KIF18A CERS3 PIANP TINAG NSUN3 KIAA0232 SH2D4B ZNF365 HTR2A ATP11B NRBP2 UACA ETF1 GC ZNF536 NUDT12 SYT10 MMP16 SDC4 WNT7B OTOP3 SALL1 ELAVL4 DNAAF6 ERCC6 SSU72 DISC1 DPP6 ANKRD50 MRPS5 TMEM47 TSLIG3A MED27 SEC23IP CDCA7 RIC8B MID2 TRPC5 ZNF800 RSF1 MFN1 HSPA9 MSC TNNT3 USP20 TPM4 ZBTB42 OAZ2 DCP1B RNF4 COPS7A ZFAND3 CD180 ACSL3 NET1 IL12B MOSPD2 CACNA1H EDEM1 QRSL1 ZNF668 CAV2 C1QTNF4 PRDM5 KCNJ3 MKLN1 COL3A1 LMF1 MRPL22 KCTD8 MAP2K6 SERPINA10 SAMD13 GALNT9 KHDRBS2 LARGE1 ARHGEF37 EMX2 CALM1 ENPP6 PARN FIGN IRS1 TMEM18 LRRC8B PPP1R14C SIM1 C5orf24 UNC5B ECRG4 EPC1 SBF2 XPNPEP1 MTA3 TRIM8 SLC35F2 CYP26B1 RASA3 UNC80 HSP90B1 ARL15 SHTN1 GABRE GPATCH1 ZNF462 NECTIN3 NMBR TLK2 RELL1 OCIAD1 NAF1 SH3TC2 SOX10 MAP2K5 CDH5 GRK7 NDUFA10 PRMT7 TP63 DISP1 PKIA DKK2 CILK1 CD109 ANXA5 DIPK2A KTN1 CARS2 C16orf96 MICAL2 BAZ2B MMEL1 SEMA6A MFSD11 PPP2R3B ADRA1A TSHZ2 YWHAH GLRA1 EIF3E BMS1 RBBP6 TMEM174 UNC13B HACL1 TEF PRRX1 HYAL1 C1orf159 RPL35 ALG6 VIL1 RIT2 KIAA1217 RUFY4 CA12 PDE3A PTH1R CHD7 KIAA1143 TYRP1 SLCO4A1 TGFBR3 HES6 EYA4 LGMN MMAA MKNK2 HSPB3 PTPRS ATOH7 GALNT13 GHRHR RHPN2 NPTX2 ADGRB3 DHRS12 ABHD17C PIBF1 VMO1 RAB28 AP1AR MMRN1 NUP85 SLITRK5 FTO OTC RBMS3 ACOT11 DBX1 GYPC TCF20 STAT4 TTC7B KCNJ2 TSKU GOLPH3 STK25 CHST2 URB2 RALGPS1 CDKN2B LYSET EN2 AKT1 SMARCAD1 RACK1 PDGFA ZMYND11 C11orf87 GNAL SLCO2A1 QRFPR LHFPL5 PDCD6IP SLC35B3 POMT2 B3GNT9 HPD ZFP64 AMOTL2 RPL24 NAALADL2 GSTK1 PKDCC ICOSLG SMARCA1 ZNF507 AGO3 LHX8 NCOA6 NR3C1 RNF180 LPAR4 MTMR3 SNX18 NGFR KLHL1 SPRTN P2RY2 USP3 CEP170 TOP1 AUTS2 SGK1 ZBED4 FBXO38 CSGALNACT1 STXBP6 IL21 GRID1 CAPN1 SEMA6D PRR16 RPL38 LYPLAL1 ARMC1 RSPH9 BRINP2 RPS3A DEUP1 LPGAT1 NFATC2 CDC50A ATIC KCNT2 KCNK18 CNTFR AQP11 AMIGO2 CERS6 RUNX1 EXOC2 TPK1 JADE1 SLC22A4 TTC9 LZIC MYH9 PIK3C3 ACSBG1 TMEM72 CYP26A1 HMX1 UPP2 TET2 BAMBI CACNA2D3 CSPG5 E2F6 GPR157 DIP2C THAP12 ERMARD MRPL23 BOD1L1 COBL UST CDKN2C TLE3 CPE ADAMTS15 NUDT13 NDUFB4 IFFO1 CRHR1 FTH1 FOXN2 EXD2 PTPDC1 SPTLC2 DCAF7 NSMF TUT7 GDAP1 CUL1 PPP2R3A SLC2A6 AJAP1 GPR37 STK32C C5orf63 TMC3 MICOS10 ZDHHC14 NUBPL SPATA6 METTL8 ZNF608 KIF26A DPP9 WSCD1 USP45 RAB11FIP2 LRRC56 LBR THSD7B CDK5RAP3 CDKN2AIP SUDS3 FAM110C FAM13B ZNF706 SLC1A6 BEAN1 CLIP1 PIK3R1 PDE5A TMEM200C ADCY8 TF CADM2 MAEA SKA3 MED13L KLF4 SEMA3B CARHSP1 ZNF521 TRIM24 GALT PPP3CA AKR1D1 GJB3 STAU1 NRROS RBM26 CLINT1 FAM110D SLC12A8 LFNG PRPSAP2 HEATR3 KHDRBS1 NKAIN1 PRDM12 JAK1 ITGA4 IGDCC4 CABCOCO1 DUSP5 MARCO TPBGL URI1 PXDC1 ZEB1 ZHX2 LAMA3 CTPS2 MROH5 OLFM4 KNDC1 BPIFB3 LSG1 EGFL7 WIPF1 TRHR PODXL FOS TANK PPFIA2 SPRED2 SYTL3 OTOL1 NDRG3 ARMC9 TRIM37 DLG1 NAP1L4 IFT81 MSX1 GABRR3 POPDC1 EFNB1 COL12A1 CDH9 ZNF516 GCLC NEFM OTUD7A COL5A1 PICALM SNX14 THY1 JAG2 C18orf21 HACD2 KCTD5 EDN1 ETAA1 PTN DLEU7 CD82 SPINK5 PCDH7 CCDC51 CHST8 TPD52 PCIF1 FOXN3 SLC40A1 HTR5A NEDD4 FPGT FNDC3B PTGS1 SYPL1 MYO16 MBL2 RNPC3 TPP1 CD93 YY1 GLS PTCHD1 ZC3H15 ALDH18A1 SOX18 ATG5 PPP4R1 VPS13C KIF3C SRPK2 FRZB POLQ TAFA5 CTNND2 SCN3A WASHC1 KYAT3 TMEM130 ELP1 PDGFB TBC1D1 FNDC1 LMO4 ZNF326 CD101 NCALD SPMIP3 MED15 KCNA5 IRF8 RSPRY1 CNKSR1 CCN2 PCSK1 NCEH1 TM4SF19 MLLT10 ZBTB20 TAB1 PTPA LY96 DLK1 CHL1 CCDC148 ATP8B1 TRIM36 AZIN1 ANKRD17 CDC5L PPID ARSI LY75 CDH11 DGKB UBE2D3 DTWD1 SEC23A DEGS2 OSBPL3 ZRANB2 RNF208 GPBP1 PCSK5 DENND5B C1orf174 RNF144B CCNC COL13A1 PSMC2 KIF16B CETN1 C1orf53 PCDH9 ME3 GATA4 CNBP PTPRJ GLRA2 IRX4 LSM5 ARHGEF26 ERC1 SUPT3H BANP BAHCC1 RPL15 TOP3B ATAD2B TEX2 NRXN1 UTP6 ZDHHC8 CYP7B1 GPR63 LHX1 WTIP RHOBTB1 HNRNPA3 CELF2 EIF2S1 IYD MN1 RPAP1 TMEM64 USO1 EIF1B TM4SF4 PPP2R5C QTMAN GORAB UNC93A MYOZ1 XRCC2 TDRD15 KPNA7 KLHL4 SORCS1 KLF13 PPARA TEKT5 ORC5 TSPAN2 CXCL12 HS6ST1 SNRNP40 TENM1 TENM3 RIMKLB GATA3 ITPRIP HOXB5 RHBG RASGEF1C IFTAP AMZ1 NKX2-5 CLEC16A CHKA SPOPL GALNTL6 ATCAY PTDSS1 ARF1 GRXCR2 UBA3 CNGB3 ESD PPP6R3 PRDM11 RHBDD1 LAPTM4A TBC1D24 ADRA1D ADGRL4 SPINK7 CYP24A1 JAM3 VRK2 SEPHS1 PRELP HPCA CARD11 LANCL1 WFIKKN2 REXO2 GLUL NINJ2 DYRK2 LRRC55 SLC15A2 SLC35F1 CITED4 HMGN3 IGF2BP1 SORL1 NARF LCLAT1 PCDH1 RAPGEF1 SCEL LRRC28 NTRK3 PPM1E OAT ST7 USP25 SH3PXD2B CYP20A1 OPRM1 GFOD1 HTR1E RHOF SHC1 CRYAA ATP10A ATG4C NIM1K P3H2 MBOAT1 SUPT7L APLP2 ADGRL3 BCAS1 DNAJC5 MAPK11 ISCA2 RESF1 TNFRSF11A ARHGEF7 PPP1R36 DNM3 LCP2 NCKAP1 VMA12 E2F7 DDO BTBD3 NBEAL1 PRNP PSMD11 SGK2 GPRIN3 CASP3 S100Z MXRA8 KCNB1 NLGN3 PLCB4 RPS6KA3 HAAO CCL19 OLIG3 HLF FGFRL1 OTX2 MTFR1L RET PRTG CAPRIN2 THAP4 TRIM2 TBC1D30 MAF DTX2 ARID1A DACT1 ATPSCKMT BICDL1 TFAP2C TLE4 RAP1A COX7C UPK3A CDKAL1 FAT1 CSF3R IGFBP5 HECW1 DHCR24 MBOAT2 KBTBD8 NSUN7 EIF2AK4 YIPF6 WIPF3 SYN2 ZNF438 PRDM15 KLHL6 MTHFD1L TEKT3 FAM81A GABPB1 HEATR6 PIAS3 MAN1C1 RSRC1 POFUT1 VEGFA FBXO28 KSR2 HYDIN TMEM38B ZC4H2 GNA11 FBXO3 VSTM5 HAS2 GHR SLITRK1 SCGN UBE2E3 RGS3 CLSPN EPHA7 IQGAP1 PDCD4 RAF1 UNC50 TMEM41B IGFBP3 ADGB ELOVL4 PHF6 COPS7B SUCNR1 TNFRSF21 BROX PLK2 CDH2 RPS16 KCNJ6 PDZD2 HES1 CHRM4 GNG13 CHMP2B DPP7 RAB11FIP4 SEC16B HOXB4 CDS1 VIP LRRC4C METTL4 FITM2 LY86 ADGRA3 KCNE4 CLDN2 TAFA2 NFASC RASEF LANCL3 OLFM3 SYNDIG1L ITM2A LIMA1 WASF3 PFKP HSPA5 DENND4C SYNDIG1 RPL6 NEUROD6 DMRTB1 MATK OAZ1 GJB6 KCNK5 GAP43 ARX DENND6A CDC27 SEMA3E DHX15 STK38L EPHA3 OTOR ETV1 SIK1 NR4A2 NACC2 NEMP2 EOMES RAB22A ELAVL2 XYLT1 PTP4A1 GULP1 MTHFSD HACE1 CHD2 ZBTB43 ADCYAP1 SAMD11 INSYN1 SMARCD3 FAT4 IGF1 PMP22 JADE2 ABCA1 RAB21 SEMA3D VRK1 ADAMTS5 BMAL2 NUP35 XPNPEP3 PKDREJ MCTP1 NMNAT3 UBR1 VPS35L HMGB1 BRF1 RALGAPB DPH6 FOXO6 AGPS CHORDC1 RAP2C MTTP HYCC1 HAO1 DLX1 GTF2H1 SPOCK3 SNX5 DMAP1 WDTC1 PRKACB PLB1 RBBP8NL ZNF518A PPP2R2A ZHX1 TMEM114 NECTIN1 TENT4B TULP4 GNG4 PRPF38B KIT SMOC2 VGLL2 FAM135B FZD7 SUCLG2 CTSO EIF2B3 VSTM2A PEX2 BPGM ZNF217 KDM8 NPTX1 OSBPL7 GPSM1 GATA6 MED18 PDGFC RRP15 HAND1 ALDH8A1 ARNT2 GLP1R GPR26 NICOL1 SRGAP3 VPS13A LPAR5 TCERG1L ALKAL2 AKAIN1 TPBG PRKX ANKS6 PTPRG ID2 ATP5MC3 SDC3 BAZ1A CYRIB PLPP3 NMRAL1 DNAAF11 RAMAC NRIP1 MGAT4C PITX2 OCSTAMP HOXB3 MAGI2 HMX3 LGI2 SPON1 TMEM63C XRN2 GABRA1 STX16 TREML2 SLC38A10 HNRNPA2B1 AFG1L UBTD2 MSANTD1 VSIG4 POC1A TSC22D2 RNF144A ABITRAM BLOC1S2 SELENOK TBX20 DCAF6 RTN4R GFRA1 CAND1 ZMAT4 PAPSS1 MCOLN2 RP1L1 PRR5 INTS1 KRT80 BLNK RASSF2 TRAF3IP2 IRAK1BP1 DIAPH3 TNFRSF11B ZNF384 KCTD10 ASXL2 GPC1 SPATS2L ETV6 SASH1 PACRGL FAM81B GPHN KLF7 TNRC6A NFIB FBRSL1 LIF ARL4C RPS6KA6 CLIC3 TENM2 SLC39A12 MRPS35 INHBB MAPKAPK2 CASD1 ELK3 ABCA13 PCMTD1 RBL1 CYYR1 RUBCNL SOX5 CDH8 SMAP1 NGB TSPAN8 TAF1B NECAB1 VTI1A NYX CDADC1 SUB1 ZPLD1 RRAGC CBR4 TRHDE GABRA4 PHF2 ZNF148 RBM25 RAP1B INO80 RHOG CDH22 PAK2 ZDHHC15 VDAC1 CALN1 GP1BB PUDP AP4S1 SERTAD2 HEYL LYRM1 TBL1X RELT LRBA DPP10 VAX1 TBX3 TMEM200B CTNNA3 FBXO8 JCAD GPR65 KBTBD11 TLR3 PBX3 TTBK2 CYSLTR1 GSG1 SLC5A3 TM2D1 FOXP1 SUMO1 EEA1 METRNL RBKS ANKRD28 AXIN1 SFRP2 TSHZ3 CDK18 MYO3A SRL ZWILCH CLDND1 CHST9 AGFG1 ZFHX4 MED6 OMA1 DUSP10 PLA2G15 TFEC TNRC6C RASGEF1A SMARCC1 NDP MED23 SLC35C1 CACNB4 DNAJB9 KATNAL1 PTPRD FBXO21 SNAPC1 EIF2B5 MACROH2A1 ZBTB7C SATB2 CDC42SE2 COPB1 PLXNB1 ABI3BP PAFAH2 COPS9 NTMT1 TBX15 LETM1 RIOK1 TRMT44 NT5M NKD1 NUDT7 RGS2 NDUFS4 SPC25 RAD54L CBLN2 TRIM59 GALNT15 WDR75 ADAMTS20 TMEM156 TBX5 AHI1 NTF3 ADK SRP9 LAG3 CARD9 PCNX1 NOA1 BRINP1 LRRC3B XYLB JARID2 SLITRK6 PLOD2 PON2 CDK13 TKT ASB1 ICE2 IDS LRRC75A FGF12 PCDH12 BAIAP2L1 OLFML2A SPOCK1 BMP2 PPARGC1A SLC36A4 TLL1 COQ6 RIMS4 SH3BP5 ANGPT4 FANCD2OS N4BP2L2 FZD3 ACER2 MEOX2 HPSE PTBP2 SLC25A1 TNKS2 TRPS1 SACK1B MCTP2 PPDPFL TNNI1 NELL1 TACC3 RAB26 SPAG17 EML5 EPB41L4B BMI1 FOXL2 PIF1 RANBP2 NEO1 ZBED1 AMMECR1L PTPRC PFKFB2 DPP8 DNAH5 GPR50 ARID4A SLC24A4 ASNS USP12 HPCAL1 TACR3 MEIS2 MFNG HOXB13 SRD5A2 CAPZA2 VAPA LPIN2 FAT3 OSR1 SLC25A47 OLFM1 MMP13 NEDD4L CTNNB1 PGPEP1 ST3GAL1 GABRG2 ANXA10 RNF43 BLK GPBP1L1 PUM2 CCND1 NR4A3 OSGIN1 GPN1 NLRC3 PITX1 DMBX1 MZT1 AKAP12 STK17A CTIF KCNK2 SERINC5 ANKS1A MRPL1 ECT2 SGCG CAMSAP1 TMC2 FEM1A PHACTR4 CAST ARB2A AGRN FOXG1 ZC3H7B ATF3 CDK14 CD83 RND3 TRPC6 PCDH10 MTPAP DTWD2 FSHR CDH4 HS3ST5 BRINP3 A4GNT GPRC5B MEIG1 AZI2 CCDC14 SNX7 COXFA4 KCNK9 APBB2 AACS UNCX STK35 MATR3 ACVR2B MYBL2 DAB2 COL24A1 DCAF10 CDS2 PECAM1 B2M FOCAD ST3GAL5 BLCAP MICU2 TECRL MOCOS PACS2 LARP4B MCEE ITGB2 IGSF11 ZNF518B ATP11A ATG10 LRRC30 CWC15 RBM20 MCFD2 IFT43 SLC3A1 RIPK2 CASQ2 ATXN2 MAP4K4 RAB14 CRH FOXF1 XAF1 TEDC2 OPRL1 SKP1 SH3BP2 KLHL25 AGO2 HS3ST6 LNPK GPR155 MCIDAS IPO11 METTL6 MAPK12 STK26 EXOSC10 NOVA1 LIMS1 KAT6B DAG1 TOM1L1 AKAP13 SMAD6 FLVCR2 AKAP7 CTNNBL1 SYAP1 RDH14 CNTNAP5 MREG AIRIM LRRC8C ADHFE1 RHCG EGR1 HEATR5A ANKRD46 LINGO2 TMEM154 JUN TBXT NR2F2 RPAP3 SPRED1 TTC1 NFATC1 ZBTB26 KCTD16 RUNX1T1 TPCN2 IRX1 GRM7 TRAF3 DMRT2 TRAF3IP3 BMP4 CDR2 WNT7A ANO5 BHLHE40 FGFR2 RFT1 TBC1D5 LARS2 CENPT ALCAM CD28 ANAPC4 HNRNPR PTPRN2 CAMK2D LRRTM4 NENF ERGIC1 OTUD7B NEURL1B NYAP2 SPRY2 STRBP GFI1B BNIP2 TLE1 CLOCK TFPI2 KCTD1 FAM181A CDK12 NMUR2 BLTP1 UPF1 COLEC11 SVEP1 NOL4L COL8A1 SESTD1 DPH3 TMEM65 NTNG1 FSTL4 PCGF5 YTHDF1 MC2R VPS45 MSX2 WDR89 SENP8 DUS2 ZFPM2 NPHP4 KLF15 ABHD3 SLC4A7 GABRA5 GPR132 EPB41L1 CNTN6 BICD2 PLD5 TMEM168 RIN2 IL17REL SYT1 CRYBA4 G2E3 SPINT1 PSD3 RAP1GDS1 ARHGEF28 NR3C2 GRID2 CNMD CDC73 INS NREP STRAP CLIC4 CCDC13 STAM2 MICALL2 RAD21 NPEPL1 ZNF236 XPC MXRA7 SNX3 FHOD3 LRP8 DTNA HDAC4 DAGLA NCAM2 FAM135A LRATD2 SLIT2 NDUFA8 HEMK2 NKX1-1 ITGA8 PTGFRN LAS1L SON SHROOM2 RBM43 PPM1K DLL4 PAK5 ABCC6 TENT5D HERC4 RTTN TAF4B ZBTB34 TMEM132C MRAP2 MTUS1 TSC22D3 RXFP1 IDUA MGAT5B RAMP3 TMEM37 ATRNL1 TNRC18 DSCAM RAB30 FZD10 EDIL3 XPA ATXN1 MANEA PLSCR5 PUS7 FGF1 SLC25A16 TRIB2 HPGD SNTG1 RPLP1 CRPPA UBN1 CPB1 GPD2 TRA2A USP1 INO80C TSPAN3 CENPI THBS2 CD2 HRH3 TMEM52 SOX14 MYLK MYL3 TGFBR2 RAB11A ANO3 TEX36 TBC1D32 HOMER3 ARRDC3 ARC EIPR1 LPP RANBP17 METTL15 PCDH17 MED10 SDK1 PTTG1 FOXI1 DNAH1 DYSF PARD3 NR2F1 PPP3R1 BTRC HSPBAP1 NAA38 FOXN4 PSCA SLITRK4 UBE3A LSM8 EIF2S3 MDGA1 ALDH1A3 EPHB6 PM20D1 POF1B EVA1B RPS15A RNF2 KCNH5 PKN2 FBXO48 FGF10 NFRKB FAM78A PRDM16 WEE1 CRIM1 ASPSCR1 PSMA1 PTGR3 PEAK1 DSEL ARMH3 PIWIL1 HS3ST1 TGFB2 SMC3 TENT5A C11orf24 ITGA1 ZAP70 BRMS1L RGMA AGL IKZF2 GNAI1 NDST4 AMER3 TRABD2B NME5 REPS2 ARHGAP26 BCHE LEO1 PPCDC DNAJB6 SYBU MAP3K9 BMP7 GRB10 CAMK2G ACER3 STYK1 PLRG1 BCL9L ST8SIA6 COL8A2 SQSTM1 ESCO1 BIN1 AMY2A TBX2 GJA1 RRAGD SLC38A2 DTD1 GAN FHL5 ZFAT GLI3 NUCKS1 IFNG TRNAU1AP SOX6 PDILT CDK2AP1 SRBD1 MID1 PTPRU UBE2E1 FSTL1 PARP8 NOX3 ANOS1 EPHB1 GPR78 CNST CCNG1 WNT5B TRIQK SLC12A5 TRIB1 KHDRBS3 MCAM COMMD10 CEP162 GUK1 MAST2 PPM1H CYB561 TTC8 ARL5B GPATCH2 DRC11 STXBP5 TCERG1 CCDC167 DNAAF9 NFKBIZ HSPA13 SNX20 TBL1XR1 NEK10 HEXA GIPR IGSF5 SNRNP48 SPEF2 DCAF5 TNKS NTAQ1 CSF1R NGF FGFBP1 PDXDC1 IBTK PCDH18 DIPK1A ERBIN CLTCL1 MATCAP2 ZBTB40 IL20RB VCL PIAS4 LRRC49 BTG1 MYOD1 SULT6B1 IFT88 MAP2K2 SH3BGRL TMEM59L CWC22 MBNL3 ATP6V1H CMIP COL25A1 SLC35B1 MTDH MLF2 TBPL1 SERPINA4 ARL8B RFX8 FYN LMNB2 SETD7 FBLN2 GRIN1 ZBTB18 CINP ASB12 SLC6A15 RASAL2 SULT1C4 USP44 PPP4R2 MDGA2 JMJD1C LSS CTNND1 SLC7A6 KCNQ2 FAM133B CTPS1 TMEM177 YDJC RNGTT TTC6 DCLRE1B TLR4 EPS15L1 PLCB1 FGFR3 GAA ZDHHC21 CRB2 ZSWIM8 GFPT2 UNC5C LRRC7 TGIF1 TUSC3 CRYGS SLC9D1 MTHFD1 VCPIP1 KYNU NOC2L TTLL10 SLC46A1 ZSWIM5 DUSP22 PCK2 BUB3 SLC13A1 PKD1 HS6ST2 FAABTP EGFR PDK3 FHDC1 FRAS1 HDAC2 ZNF423 RRM2 CDKN3 RPS21 PLEKHB2 HMGN2 PROS1 PIM3 NUP210L SAYSD1 SLC16A7 IGF2BP3 WDR17 ZNF654 GUCA2B HDAC3 FN3KRP NUFIP2 PWWP2B RAB20 MITF MB21D2 IGHMBP2 CTSV PPP2R2D SEMA5B MGMT C1QB SET BFSP1 NR5A2 CDH13 INPP4A SV2B CSMD3 NPM1 RPL29 AR ANKRD1 SLC16A3 PODXL2 BARX1 GRXCR1 TMSB4X SRSF1 PPP1R26 WSCD2 CLEC19A MRPL46 EIF4G2 CEP152 SCAF8 ABCD2 FAXC SERINC2 NAXD ST3GAL2 SERINC3 WAC DPY19L3 TMEM150A FER1L6 FZD2 SFMBT2 KRR1 EBP RGS19 FRK PAFAH1B2 SCG2 NTPCR TMPRSS2 GTPBP6 SPRY3 TTR ERRFI1 CA8 XDH SOX8 SENP5 SH3PXD2A FAM53A MAT2B VXN COPS8 FAM114A2 PRKD1 FBXL18 FUT8 FAM174B ALPK2 PRDM10 CIMIP5 FEZ1 POU4F3 SLCO2B1 TSC22D1 EPCIP ONECUT3 DSTN SLC49A4 ARL4A TMEM179 RP2 TMEM200A TCF7L2 MAP6 DHX35 TRAPPC8 IER5 SPACA1 NAA30 POLA1 RTCA ERBB4 EGLN1 CHST15 NEK6 SEL1L MKNK1 PSMD7 BCOR RGS4 HLCS PDE7B ACTR3 VPS18 KCNV1 COPB2 SPATA7 TRH PSEN2 LSAMP ZMIZ1 TSEN2 SVIL EFNB2 EGR4 ASRGL1 RHD RHOBTB3 TMEM182 GALNT2 GK5 MAGI1 STAG2 MYC DIAPH1 PREP GATA2 SHISAL1 DYNC1LI1 INTS6 PAPPA2 KRAS FRS3 PLEKHA5 LAMP3 ZNRF2 ROBO1 LMCD1 PSMG3 C6orf132 FSTL5 SDR16C5 PRKCQ GRPEL1 HSPA8 ZBTB10 CHRDL1 C8orf34 SALL3 BHLHE23 RCOR1 ZCCHC10 LRFN5 TMEM71 SH3D19 EPHA4 CCSER2 SNAP47 PIP5K1C RREB1 FBXO5 SLC29A4 LMTK2 SLC39A10 ERLIN2 CDHR4 FBXL4 NRG3 GIPC2 CRNKL1 MPPED1 TGFA OSTF1 MPPED2 ZNF704 IPMK
